Paper: PMC12540236
Source: Rummagene, which extracts columns of genes from supplementary tables. Genes are given as human symbols even where the study used another organism, and not in the table's order.

Column: 12672_2025_3770_MOESM1_ESM.docx-0-Gene_Symbol
Genes (99): ACTL6A, ALG3, ASTE1, AUNIP, BRIX1, BUB1, CCNK, CDK1, CEP55, CHRAC1, CIP2A, CMSS1, CNBP, COMMD2, COPB2, CSE1L, CSNK2A1, DBF4, DBR1, DDIAS, DPM1, ECT2, ELAVL1, ESRP1, GFM1, GMPS, GORASP2, GPN1, GSK3B, GTF2E1, HDGF, KCMF1, KIF18A, KPNA1, KPNA4, LIN9, LSM12, MAD2L1, MCM2, MEMO1, METTL5, MFN1, MIX23, MOB1A, MRPL30, MRPL42, MRPS22, NAA50, NDC1, NIF3L1, NIFK, NOL10, OLA1, PARPBP, PDCD10, PNO1, PNPT1, PRKCI, PRKRA, PRPF40A, QTRT2, RMP64, RPN1, RSRC1, RUVBL1, RYK, SASS6, SEC22A, SERP1, SF3B6, SINHCAF, SLC30A6, SPICE1, SRPRB, SSR3, SUV39H2, TFAM, TFG, TIMCC, TIMMDC1, TMEM183A, TMEM185B, TMEM39A, TMEM69, TOPBP1, TPX2, TRA2B, TRMT10C, TTK, U2SURP, UMPS, USP39, VTA1, WDR43, WDR77, YY1, ZC3H15, ZFP64, ZNF639
